Paper: PMC11066332
Gene lists read by software from the paper's tables and supplementary files (Rummagene). Names were converted to human gene symbols, whatever the organism studied; row order is not kept.

Column: main.nxml-Table_1-Gene_name
Genes (6): EYA3, H2AX, LDLR, MEOX1, NOG, SIX1
